Paper: PMC9824352
Source: Rummagene, which extracts columns of genes from supplementary tables. Genes are given as human symbols even where the study used another organism, and not in the table's order.

Column: sensors-23-00206.nxml--Attribute
Caption: simulations on a 1.60GHz 2.30GHz Intel Core i5-4200U CPU with 16GB of RAM. However, **Table 3**  UNSW-NB15 dataset 42 featuresF1F2F3F4F5F6F7F8F9F10F11F12F13F14F15
Genes (10): ATP5PF F10 F11 F12 F2 F3 F5 F7 F8 F9
